Gene lists read by software from the paper's tables and supplementary files (Rummagene). Names were converted to human gene symbols, whatever the organism studied; row order is not kept.

Genes (116): MYL6, MYL6B, PRKCD, TPM2, EZR, CASQ2, PRKAR1A, CALM2, NOTCH2, TNNI2, MYL1, RYR1, TCAP, NEB, ACTB, GJA1, MYO1C, AKT1, MYH6, RAC1, GRIA1, TNNT2, PLN, MYL11, ALDOA, CACNA1S, IQGAP1, MYL12A, ACTN4, TPM3, ACTC1, TNNC1, TLN1, SLN, JPH2, MYLK, HK2, ACTN1, SPTAN1, ATP2B4, TNNT1, KRAS, ILK, KCNA5, MYL2, MYL12B, ATP2A1, ROCK2, MYBPC2, NOS1, CASQ1, DLG1, ACTA2, TNNI1, ZYX, TTN, PPP3CA, MYOZ2, ATP2A2, RYR3, RHOA, MYL9, CSRP3, ARHGEF7, MTOR, SRC, HRAS, MYH9, TNNT3, FYN, ANK2, MYH8, CTNNB1, PAK1, ASPH, ACTN2, LDB3, HRC, PAK3, PIK3CA, TNNC2, ACTA1, CACNA1C, CALM1, MYH11, NOTCH3, H6PD, ROCK1, ITGB1, ACTG1, PTK2, TRDN, MYH14, TPM1, SCN5A, GNG12, MYH3, CALM3, MYH7, ANKRD2, FKBP1B, PPP3CB, CAMK2B, PDLIM1, MYH1, MEF2C, MYH10, SCN4A, DMD, PKM, CAV3, MYL3, VCL, PPP1R12A, PGM1, MYH2
Column: 18_2022_4264_MOESM4_ESM.xlsx-List_of_116_Hub_genes-Supplemental_Table_S5_related_to_Figures_3C_3D_Hub_genes_of_the_core_GRN_underlying_skeletal_muscle_phenotype_and_function
Caption: Supplementary file4 (XLSX 18 KB)

Genes (68): MEF2C, ZYX, TNNT3, ACTB, TPM2, MYL3, ANK2, SCN4A, ACTA1, CASQ2, TNNC2, CASQ1, MYH8, IQGAP1, CACNA1S, CSRP3, ARHGEF7, ATP2A1, JPH2, GRIA1, CALM1, MYOZ2, MYH6, CALM2, MYL2, TRDN, CTNNB1, PKM, ACTC1, MYH3, DMD, PAK3, PLN, LDB3, KRAS, TNNC1, MYH2, TNNI1, SCN5A, CAV3, MYL11, GNG12, ACTN2, HK2, SRC, MYLK, MYH11, PRKAR1A, HRC, MYL6B, MYH7, GJA1, ACTA2, PDLIM1, RYR1, SLN, NOTCH3, TTN, TNNT1, TNNI2, TNNT2, ANKRD2, ATP2B4, MYL1, NEB, MYH1, ROCK1, MYO1C
Column: 18_2022_4264_MOESM4_ESM.xlsx-Expression_values_Heatmap-Supplemental_Table_S5_related_to_Figures_3C_3D_Hub_genes_of_the_core_GRN_underlying_skeletal_muscle_phenotype_and_function
Caption: Supplementary file4 (XLSX 18 KB)

Genes (77): ACTA2, CACNA1S, MYH6, ANK2, ACTN2, GNG12, PAK1, ACTB, MYH8, MYH7, ACTA1, MYL11, PDLIM1, CALM1, HK2, TNNT2, MYH11, TNNI1, TNNC1, CALM3, MYO1C, MYH2, TNNC2, ATP2A2, ACTC1, MYBPC2, MTOR, JPH2, MYL6B, SRC, MYOZ2, DMD, MEF2C, TPM1, RAC1, FYN, MYL1, CALM2, CASQ2, ACTG1, MYL2, TRDN, MYH3, TTN, TPM2, SCN5A, SCN4A, RHOA, ARHGEF7, MYL3, RYR1, PIK3CA, SPTAN1, ATP2A1, KRAS, H6PD, PLN, ACTN4, CAV3, CASQ1, TNNT3, ROCK2, ZYX, ALDOA, HRC, LDB3, CACNA1C, TNNI2, GJA1, TNNT1, NEB, IQGAP1, SLN, ATP2B4, MYH1, CSRP3, ROCK1
Column: 18_2022_4264_MOESM4_ESM.xlsx-Expression_values_Heatmap-Unnamed_4
Caption: Supplementary file4 (XLSX 18 KB)

Genes (68): ARHGEF7, ACTB, CALM3, DMD, TNNT3, KRAS, HRC, TPM2, MYH9, ACTN2, ROCK1, PDLIM1, TNNT2, CALM2, NEB, PLN, LDB3, CSRP3, TNNC1, ITGB1, MYL6B, CAV3, ATP2A2, TNNI1, MYOZ2, PKM, CACNA1S, TNNC2, ATP2B4, FYN, IQGAP1, MYO1C, RAC1, ATP2A1, MYH8, HK2, PPP1R12A, SRC, CALM1, ACTC1, MYL3, TNNI2, GNG12, TTN, TNNT1, SCN4A, MYL11, TRDN, MYH3, MYH1, JPH2, CASQ2, MYH2, ZYX, MYL6, MYL1, MYH6, SLN, CACNA1C, ANK2, ACTA1, SCN5A, ACTA2, MYH7, ACTN4, PRKAR1A, MEF2C, RYR1
Column: 18_2022_4264_MOESM4_ESM.xlsx-Expression_values_Heatmap-Unnamed_8
Caption: Supplementary file4 (XLSX 18 KB)

Genes (18): KCNQ3, KCNH1, KCNK2, KCNAB2, KCNIP3, KCNJ8, KCNN3, KCNQ5, KCNMB4, KCNH2, KCNJ15, KCNQ4, KCNS2, KCNMA1, KCNAB3, KCNB1, KCNG3, KCNAB1
Column: 18_2022_4264_MOESM7_ESM.xlsx-DEGs__potassium_channel-Unnamed_5
Caption: Supplementary file6 (XLSX 22 KB)

Genes (19): KCNG1, KCNC4, KCNJ2, KCNIP2, KCNH2, KCNQ4, KCNQ5, KCNAB3, KCNJ12, KCNE4, KCNK2, KCNN3, KCNH1, KCNAB2, KCNMA1, KCNIP3, KCNMB4, KCNB1, KCNJ6
Column: 18_2022_4264_MOESM7_ESM.xlsx-DEGs__potassium_channel-Unnamed_10
Caption: Supplementary file6 (XLSX 22 KB)

Genes (51): KCNMB4, KCNG1, AKAP6, KCNA7, RNF207, NPPA, KCNA2, KCNA10, KCNIP3, KCNE5, KCNQ1, KCNA4, NOS1AP, KCNA6, KCNQ2, KCNQ5, VAMP2, KCNJ6, KCNRG, SUMO1, KCNC3, KCNA5, LOC102723475, KCNS3, MTNR1B, ANK3, KCNAB1, KCNG3, KCNC1, KCNE4, KCNQ4, KCNS1, KCNJ12, KCNS2, KCNC2, KCNN3, KCNE2, KCNG4, ACSL4, KCNB2, KCNA3, KCNE3, KCNC4, KCNB1, KCNQ3, KCNH2, KCNG2, KCNA1, KCNE1, KCNIP2, KCNH1
Column: 18_2022_4264_MOESM7_ESM.xlsx-Venn_Upregulated_targets-Unnamed_2
Caption: Supplementary file6 (XLSX 22 KB)

Genes (54): KCNA3, SUMO1, VAMP2, KCNS2, KCNS3, KCNJ15, KCND2, KCNQ4, KCNAB1, RNF207, KCNH2, KCNA10, KCNRG, KCNA5, KCNC4, KCNQ2, KCNIP3, KCNC3, KCNE3, KCNA4, KCNA1, KCNK2, KCNA7, KCNC2, MTNR1B, NOS1AP, AKAP6, NPPA, KCNB2, KCNS1, KCNB1, KCNG1, ANK3, KCNAB3, KCND3, KCNE4, KCNJ2, KCNQ5, KCNG3, KCNE1, KCNE2, KCNAB2, KCNQ1, KCNC1, KCNA6, KCNQ3, KCNG4, KCNJ8, KCNE5, LOC102723475, KCNH1, KCNMA1, KCNA2, KCNG2
Column: 18_2022_4264_MOESM7_ESM.xlsx-Venn_Downregulated_targets-Unnamed_2
Caption: Supplementary file6 (XLSX 22 KB)

Genes (1259): SIX1, JSRP1, TRIM32, NOTCH3, TRIM63, RAB3C, FLNC, FILIP1, RHOG, SPECC1L, KCNMA1, SLN, PLS1, P2RX5, CCL11, ELN, BNIP2, TESK2, STK11, SPECC1, GAS2L2, ARHGEF19, MYO1A, ACE, DBI, CAB39, CAV2, PPP1R12A, FCHSD1, RAB39B, PACRG, MYOZ3, TPM1, FNBP1L, MAP1A, PPP1R9A, DAAM1, CCNT2, MICAL3, MRLN, RARA, DIXDC1, PFN3, EPHA3, MYO18B, FBXO22, CTNNA3, TNNC2, RAC1, SYNPO2, ARHGAP21, DDR2, CRKL, RND3, SHANK3, GRIA1, FMNL3, MYL6, FSCN2, ARPC3, ARHGAP26, FZD10, MYPN, TAOK1, ITGB1, SCN1A, SHROOM3, ADGRB1, CORIN, PHACTR3, NHERF1, CRK, DYRK1A, PJVK, MYO1B, ADGRV1, KBTBD13, ANK1, KRT19, CCDC78, TOPBP1, ARFIP2, KLHL41, RAB8A, NOS1AP, NOTCH2, POPDC3, SMAD1, COTL1, PPP1R16A, ARHGEF10L, CAVIN4, MYOC, GPR65, SORBS2, ACACA, SYNPO2L, SIGLEC15, BST1, SPATA6L, MYOZ1, CCIN, BIN1, ENC1, ITPKA, FKBP1A, MAP1B, P2RX2, NCK2, MYO1D, RINL, TLR2, CSRP3, TRPC1, CDC42EP4, MYF6, SPAAR, SWAP70, EPB41L4B, P3H2, KLHL40, CORO1B, YWHAH, FHDC1, ABCC9, ANG, PARD3, MYO18A, KLHL17, CAVIN3, HDAC5, EPB41L5, MOBP, GAB1, LLGL1, CDON, RAPGEF3, NOS3, ACTR2, SYNC, TLNRD1, GNG12, HOPX, KASH5, RAB6A, EFR3B, PACSIN2, RPL23, EIF5A, MYOZ2, CASQ1, MIB2, DBN1, TEK, SH2B2, ELMO1, CFL1, PECAM1, TLE6, MTLN, SPTA1, HOOK1, ATP2B4, FRMPD4, PAX7, TCAP, ARFIP1, MACF1, TBC1D21, ANK2, CNOT12, NFATC3, NCKAP1L, MNMIP1, DMPK, IQSEC3, FMNL1, CHRND, BCR, FBXL22, TMEM109, KANK4, ITPR3, MYL6B, PTBP1, SPATA31A6, LURAP1, BCAR1, IGF2, TFPT, AKT2, INO80, ZBED3, VASH1, EPS8, UTRN, HRAS, RAI14, CTTNBP2, KNTC1, APBB3, CRHR2, MYOCD, CIT, SLC2A4, FLOT2, MTSS2, AQP1, BMP2, AFAP1, SMTNL2, TNNT1, EHD2, XDH, CD274, PHACTR2, ITPR1, CRYAB, DAAM2, MYL4, MYH6, SLC8A3, AKAP6, EPB41, PDLIM7, XIRP2, RTKN, DES, SVIL, TRIOBP, PPP1CB, KPNA1, FZD1, CARMIL1, MYH3, ZBED6, TMSB10, EFNA5, FBXO32, DIAPH3, MYL2, SAR1A, CGNL1, PARVA, CXADR, CNN3, SMTNL1, GBA2, IKBKB, CX3CL1, FGR, PYCARD, KEAP1, KCNA5, HCK, TGFB2, CCR5, OPHN1, RHOD, MFN2, CDK10, SRF, ATXN3, NISCH, MSTN, BRSK2, WASHC1, FES, LRRC7, RHOJ, AMPD1, ESAM, AMOTL2, ADD2, FGD1, SPPL2B, TCF23, RHOBTB1, MYL9, AIF1, CROCC, GAS7, CCL26, MSN, ABI2, S100B, RAB14, RAB3D, CABP1, TRPV4, CALM2, RAB3A, CALM3, SRCIN1, LMAN1, ACTL10, PKNOX2, MYMX, RER1, TLN1, GPX1, NTRK3, SHC1, PICK1, ABITRAM, MOB2, POMT1, IQSEC1, PSTPIP2, SSH1, MLST8, PLAU, TMOD1, LRP1, ITPR2, TMOD2, ARFGEF1, ITGB3, ACTL7A, EZR, ARPC5, PHPT1, SIRPA, GRID2IP, ADD3, SPTAN1, CSRP2, SPIRE2, SLIT2, KLHL14, FLOT1, SYDE1, PPP2R5A, TNF, AXL, THSD7A, MAGEL2, CNR1, ARHGAP12, TNNI3, PRKCD, MYBPC2, KANSL2, WDR1, EEF1A1, SEPTIN9, HAX1, ADCY8, AKAP11, FUS, ABR, SYNE1, PFN4, RCSD1, RAB6B, MSRA, KY, CAPZA3, DHX9, S1PR1, FRMD6, PPARGC1B, RAC3, DOCK2, SCN4A, TRIM27, KLHL1, POF1B, MDM2, IL1B, HOMER1, BMF, MYH9, MYO19, USH1G, SPTBN4, NEXN, SEPTIN2, FXYD5, INPP5D, CAPZA1, MEGF10, ARF6, ANKRD2, PDGFRB, CDK5R1, TENM1, FGF7, STAC2, CAV3, C9orf72, ABCB4, BAIAP2L2, EPB41L1, RFLNA, KANK1, COLQ, MYO1E, CYFIP1, CTTNBP2NL, SSH3, HSPB1, MYH2, SDAD1, BARX2, POPDC2, SPEF1, MYH11, PLN, RHOB, CSF1R, DHRS7C, WIPF1, MYO1C, SPAG9, CNN1, SIX4, SCN5A, LRRK2, PTGFRN, CAMK2B, FCHSD2, TMOD3, WHAMM, DTNBP1, TNS1, BST2, SSH2, TMEM63B, WASF1, STAU2, CLIC5, MYLK4, LSP1, CLRN1, LIMCH1, EPB41L2, STRIP1, PAM, CHRNB1, MYOT, WASF3, PACSIN1, CXCR4, CAMK2D, TAF5, CDC42BPB, MYZAP, WASHC5, CDC42EP1, ARPIN, RYR2, GBP2, NLRP5, MUSK, DLG1, PAK3, STXBP5L, HDAC2, SHROOM2, CCL27, LANCL2, PPP1R16B, ESPN, CORO1C, CAPN10, AQP2, ACTA1, TNPO2, MAP1S, KIT, ACTBL2, SMTN, NKD2, ANTXR1, KALRN, GSN, RHOU, RAB27B, AIF1L, IGFN1, USH2A, PRKCE, SPHKAP, CLASP2, SHOX2, MICAL1, EPB41L3, CAPZA2, BAG4, LATS1, PDLIM1, KLHL27, PLEKHH2, CASP12, SNTG1, HRC, ABRA, BCL9, ANKRD23, RHOBTB3, PDLIM5, EPS8L2, SPATA6, LRP4, MAEA, CACNA2D1, PPP1R18, MCU, ACTG1, PSMA6, METTL21C, SHROOM1, ACTN2, SEMA5A, CACNA1D, COBLL1, MANF, NOS1, NRAP, KPTN, MAML1, SNAP25, PPP1R42, SNTA1, MYL12A, TNNC1, VPS11, CYRIA, RAP2A, WASHC3, TPM2, CSRP1, TMSB15B, VCL, SKI, HIP1R, ESPNL, MICALL2, TRAK2, FZD9, NPC1L1, MYLK2, PRICKLE4, FLNB, ITPRID2, EDN1, FLNA, CACNA1C, ID1, RAB3B, ARHGAP17, STARD8, TYROBP, ELMO3, MKKS, ABRACL, MARK2, STOML2, EZH2, MEFV, DCTN4, FMN2, ILK, PDLIM3, FMN1, EPS8L1, F11R, UQCC2, APC2, MYO6, PROX1, EHBP1, SHROOM4, AUTS2, YES1, SH3BP1, CDH2, PRKN, AKAP7, STIM1, RGS22, MPHOSPH8, STRIT1, OBSCN, GAS2, TRPC6, NCOA5, FYN, ANXA5, HABP4, TNNT2, NOD2, MICAL2, SNTB1, NR1D2, PDLIM2, ARHGDIA, GHSR, EMD, CRACD, VANGL2, TRPM7, CST3, CLDN19, TNNI1, DMTN, CDC42, PHACTR1, ARG2, ID2, NCKAP1, IMPACT, ICAM1, HAP1, ACTN4, ARHGEF17, KHDC3L, SPIRE1, CTSL, IRAG1, SOX15, TNFSF11, MYOM2, PPP1R12B, SMPX, MYH7B, CTNNA2, HIP1, TLN2, TP53, NEBL, S100A4, PDGFA, TNNI3K, GDPD2, CENPQ, DMD, ITGB1BP2, RFLNB, ANKRD26, CAPG, CD9, ACTL9, STARD13, ATP2A2, KAT7, POPDC1, FHL5, PDLIM4, CAP1, GCSAM, TAOK2, ARHGAP40, CNN2, SLC4A1, MYO10, NUAK2, RIGI, IQGAP3, THBS4, GAS2L1, FLII, CAMK2G, PDCD6IP, NDC1, DDX5, PEAK1, CAPN1, KLF5, TRPM2, PLEC, ARHGEF7, SCN8A, STK17B, CTNNA1, AP1AR, CLDN3, FXYD1, SEMA3E, ACTC1, MYO3A, SPTB, RIPOR2, SNX9, STXBP5, NRG1, KRAS, TMEM38B, LASP1, PRR5, KCNJ2, ACTL7B, AKT1, MDK, FER, PKM, WNT3, ABLIM2, PDPN, AK1, ARHGDIB, ARHGEF18, CAPN3, ALOX15, SORBS3, INF2, HDAC9, LRRC10, RGS4, PFN2, PFDN1, STAC, DAPK1, CDH1, AGRN, TPM4, SCN3B, NACA, MYL11, ARFGEF3, LMOD3, AKAP4, CELSR1, MYH4, IQSEC2, FRMD5, WIPF3, MSRB2, ARSJ, MYH8, MYF5, SCIN, USH1C, PANX1, AKAP5, TSC1, KIF18A, RTN2, LAD1, SAMD14, KEL, CALD1, SYNM, ZNF174, PTK2, FKBP1B, MTOR, DEK, PPP1R9B, TTC17, FKBP15, WIPF2, PDXP, ADAM17, SRC, RHOH, LMOD1, DNAJB6, DNAI3, CYFIP2, WAS, CD2AP, KCNE1, PYROXD1, RACGAP1, NF1, ANK3, SDCBP, MTSS1, MED28, MYADM, PMP22, H6PD, DPYSL3, TAX1BP3, MYBPH, EFS, DCTN3, ROCK2, INTS6, AMOTL1, SMIM22, ABLIM1, MYORG, BRK1, ARHGAP25, KCNN2, CFL2, PDE4D, RAN, ARHGAP35, DAPK3, MYO1H, FHOD3, RUSC1, MRTFA, RAC2, CACNG1, EPB41L4A, CRYAA, EPC1, SMO, PALLD, PTGES3, PIK3CA, MEF2C, IL1A, MYMK, SNTG2, HCLS1, CARMIL2, ACTA2, PDCL3, LCP1, RCAN3, HDAC6, CDC42EP5, PDE4B, IFRD1, EHBP1L1, DCTN6, RAB11A, SRL, ITSN1, MYO7B, CHD7, SPTBN2, ATP2A1, RAB5A, NOS2, SH3KBP1, HOMER2, ARC, CASP4, PPARD, TRAK1, PARVB, GYS2, GABARAP, TNNT3, PSEN2, VIL1, TRIM2, GLRX3, NEURL2, CHERP, STUB1, TNS4, RBFOX1, EMP2, TWF2, FMNL2, CCDC88A, CACNA1S, TWF1, NEURL1B, NF2, BMPR2, TNNI2, MSX1, SNTB2, CEACAM1, ALKBH4, RASA1, RHOF, DCTN2, ADRA1A, GPM6B, DENND2A, ABI1, VAMP2, PRKAR1A, TRMT10A, CASQ2, MMP2, MYO9A, FBXO25, GAA, XK, SPTBN1, YBX1, KRT8, LDB3, RUFY3, ATP1A2, SHTN1, FGD4, ACTR10, IGFBP5, CASS4, CCL24, NPFFR2, KAT2B, GSTO1, MYL1, ATP2C1, JUP, CHRNA1, CDC42EP3, RHOQ, CTTN, PLEK2, ACTR3B, PAK1, WNT10B, ACTG2, NKX2-5, SIPA1L1, DST, PDGFB, TMOD4, ABL1, MAPK14, GC, TJP1, GRHL3, TNIK, ARHGEF5, NTF3, CGN, GRB2, ABL2, PSTPIP1, F2RL1, LMOD2, NOL3, GMFG, MAP3K1, CDK5R2, BAG3, CORO2B, GRK2, S100A9, MARCKSL1, LARP6, SORBS1, TGFB1, BMAL1, FLT1, MLPH, BMP10, RAB13, MYLK3, MYH7, FHOD1, PLEK, SHH, CAPZB, CACNB1, VPS16, ZNF268, TPM3, BAIAP2, PSEN1, AKAP13, PARVG, BCAS3, MISP, MTMR12, VASP, S100A6, HRG, BIN3, FSCN3, SUPT6H, DNASE1, RAB10, ARPC1B, MARCKS, FHL2, RND1, ANXA1, SPRY2, FARP2, ARHGAP6, FGF10, MPRIP, BCL6, DICER1, DNER, RAB27A, GRIN2B, PPP3CB, RBM4, MTPN, MKLN1, CMYA5, EPS8L3, SPATC1L, FRG1, CLDN5, SLC2A1, AMOT, DNAJA3, SIMC1, RICTOR, MSRB1, STAC3, TMSB15A, MYOM1, ERMN, LIMK1, PRKCI, GIPC1, DIAPH2, RHOBTB2, ATP2A3, ACKR2, NCALD, RCAN1, ENAH, PTK2B, GHRL, MYH1, ADD1, EVL, FOXP1, NPHS2, STK38L, LMTK2, SRGAP2, FHL3, ZNF185, TBCK, DYNLL2, MYL12B, S1PR2, VEZT, HDAC4, IQGAP2, BAIAP2L1, PTK7, BCL2, SYNE2, AGL, ETV5, FOXJ1, MYO5C, SCNN1A, GCK, CLN3, HPCA, WASL, MYO3B, NAA80, DCTN5, WASF2, CYRIB, SPATA32, INPPL1, ARHGAP28, MYL3, ROCK1, NEDD9, ONECUT2, HSPB7, NPHS1, ANKRD1, CHRNE, DLC1, PFN1, CAMK1, SELENON, DVL1, MYH14, PGAM2, MYO1F, RYR1, MYL7, SYNPO, CORO1A, FARP1, AKIRIN1, CHRNG, ARHGAP44, PAFAH1B1, INSRR, DYSF, CAP2, AGAP2, GAS2L3, PCDH15, LARGE1, CDK9, XIRP1, TIMP4, SNCA, FAT1, RYR3, CALR, ASPH, VPS18, FRMD3, CDC42EP2, DGKH, CHUK, ZMPSTE24, AHNAK, CATIP, RAB25, OOEP, MYO9B, DUSP22, MESD, LPIN1, MYRIP, CDK5, CDC42BPA, GMFB, SRI, HSP90B1, PPP3CA, MYOG, CALU, PTN, STX1A, AVIL, ACTR3, PLEKHG2, ARHGAP32, NRK, LIMK2, MYO7A, ARHGEF10, NRP1, ARHGAP18, ANLN, MYO16, FSD2, JPH1, WHRN, ALG2, BBS4, DAG1, MYBPC3, ARPC1A, SELE, MTM1, KLHL20, S100A1, MYOD1, CTNNB1, MINK1, GRK3, PIK3R2, TMEM38A, MYO5B, IQGAP1, TRDN, RAB11B, VILL, PGM5, ELMO2, LIMA1, PAWR, KANK3, SETD3, ARFGEF2, CORO7, BMPR1A, CCL21, PTPN1, MYLK, FAM107A, CCKAR, CFLAR, RHOA, PHACTR4, STAP1, SLC8A1, GJB6, NEB, NUAK1, PGM1, FERMT2, ACTB, MAP2, CRMP1, ECT2, PLS3, PIP5K1A, ZYX, HNRNPC, ASB2, MAD2L2, EPHA5, MPP4, KLHL2, MYO5A, RHOC, VASH2, GJA1, SLC6A2, COBL, FOXA3, P4HB, CD81, MYH10, ARF1, MESP1, PXK, ALDOA, HK2, MYBPC1, RAB22A, MYO1G, ARPC5L, CORO2A, ACAP2, ODAM, KLHL3, MRTFB, TTN, CSF3, TMSB4X, JMY, RDX, RASD1, TRIP10, CCR7, THSD7B, TRPC5, SFRP1, ART1, CALM1, ARPC4, DBNL, TARBP2, CDC42BPG, JPH2, RND2, CCDC102A, ARHGEF2, FSCN1, TESK1, DSTN, RALA, HDGF, THBS1, HNRNPU, PYGM, LLGL2, SHANK1, CLMN, SPTBN5, NPM3, DDX17, RB1, ARPC2, NEK5, SGCD, DIAPH1, ABLIM3, NCK1, ACTN3, CORO6, JAM3, ACTN1
Column: 18_2022_4264_MOESM3_ESM.xlsx-Supplemental_Table_S4-Unnamed_2; 18_2022_4264_MOESM3_ESM.xlsx-Supplemental_Table_S4-Unnamed_4
Caption: Supplementary file3 (XLSX 85 KB)

Genes (895): AKNAD1, FXYD1, NNAT, MCU, NUAK1, HSD17B6, ACO2, LDLRAD3, CASZ1, LYPD8, PGM5, TCAF1, PDLIM3, TRIM54, TIGD7, SOBP, TSPAN33, FSD1L, TOGARAM1, CACNG1, GPRC5B, SCCPDH, DIP2C, NMRK2, ENDOD1, SIRT2, PKIA, TMOD1, SIPA1L2, FXYD4, C1orf105, ACVR1C, SENP2, STIM2, AGBL1, ZBTB18, RPAIN, ARPP21, LONRF3, FRY, BMP4, PYGL, PPP4R2, CDKN1A, VASH1, SIX4, PCDH7, TNRC6B, ZNF423, TNNT3, LUM, ZNF438, ADAMTS14, CKM, ENAM, MYO16, FBXW7, RANBP3L, TMT1A, VASH2, SLC46A3, PGAM2, CDH15, ZNF462, NAA30, TCAIM, CDV3, LRIG1, MPI, MYH7, MYL4, TSPAN12, KCNQ4, TMEM108, SH3BP5, CLCN4, ANKRD36C, BLTP3A, SELENOW, DNAJA4, FAM13A, SH3BGR, YES1, FBXW4, TTN, IL32, MAP1LC3C, AGAP3, GYS1, AHCYL2, PRKG1, ACOT11, OTUD3, SERPINB12, TTC7B, KRT40, NEURL2, NBPF20, TEAD4, ACTC1, BCAS1, MYH3, DTX4, GYG1, XRCC4, AFAP1L1, TMEM38A, SLC2A11, RNF125, MYH1, NBPF10, ZBTB10, GABRR1, IDH2, LDB3, PALMD, SOHLH2, XIRP1, C19orf47, SLC6A8, IGSF3, PBXIP1, B3GALT2, SLC24A2, HEYL, ZMAT2, NEB, PKP1, TRIM9, APOE, DGKB, GPM6B, P2RX6, SPOCK2, DMPK, FOXO4, ANKRD50, TUBA8, GPR83, RIOK3, APOBEC2, PRR5, ST6GAL1, CELF2, NEURL1, CLDN5, TTC9, SLC29A2, REEP1, COBL, INPPL1, CDK18, RSL1D1, EIF4EBP2, ATAD2B, LAGE3, OSTM1, CPEB3, PTDSS2, PPP1R3C, TTLL11, ZMYM2, ITGA7, PDE2A, KSR1, ACSL1, DIP2B, NBPF9, MT-ND3, TP63, ZBTB7C, GRK3, GRIP2, ZNF280B, KLHL24, CALM1, SMPX, SERPINF1, PNMA8A, TMEM170B, PRKAB2, COA5, ALDH1B1, RBFOX1, CACNB1, ABCG1, SCN4A, CHRNB1, DES, MAMDC2, DYRK2, TPPP3, ZNF626, SMARCD3, NBPF19, MLLT11, TPD52L1, LMOD3, TACC2, PAIP2, ANKRD1, USP28, NBPF11, SH3BGRL2, F13A1, AQP1, CECR2, ARHGEF7, MYOM3, ZNF91, DTNA, RHPN2, MED12L, CCDC169-SOHLH2, CLSTN3, FAM20A, SLC18B1, CNOT6L, KANSL1L, SLC7A7, PAAF1, GTF2E1, IGFBP2, RNF122, NDUFAF8, FAM174A, DTWD2, KIF1B, GSG1, TDRD1, GADD45A, SLC9A9, FMO1, COX7A1, PRR32, NES, CASD1, JPT1, UNC45B, PBX2, PACSIN1, ACSF2, SLN, C1orf50, HENMT1, KCTD17, ACTA1, PDPN, COX17, NRAP, LRCH1, TSPAN7, FOXO1, VCAM1, ACTG2, TCEA3, ZNF705D, XIRP2, APCDD1, CASQ2, ADAMTS12, PVALB, ZNF382, ADORA1, ACTA2, TMEM64, MYORG, PRR5-ARHGAP8, CACNA2D1, COX7B, PANK3, UBE2W, RUFY3, CKB, SC5D, TMEFF1, TP53INP1, SFRP4, CDK5R1, NBPF12, CCND2, JAM3, ZDBF2, NPNT, CDO1, COL5A2, TMEM117, MLLT3, FAM13C, LRP4, TTYH2, IDI1, ATG4A, HS2ST1, TPD52, PREPL, MX1, TSPAN9, FLVCR2, PYGM, HEY2, STON2, MAL, TLCD1, MSRB1, FXR1, ARHGAP42, AKAP1, TSPAN18, CCDC141, PAFAH2, WIPF3, TNNT2, CXCR4, PROX1, TAMALIN, YBX3, APPBP2, VAMP1, UQCR10, RMND5A, ZNF302, TRIM69, ZNF254, CREM, CHRND, MRLN, ANKS1A, ARHGEF6, OLFML2A, ANK3, MYH8, KCNH1, ZNF556, OGDH, RPS6KB1, ROGDI, LTF, RASSF2, PTBP2, CARNS1, SVIL, CCL11, IQCK, IL2RG, WWTR1, DPYSL4, SYPL2, MTX3, SHD, DMD, MOB1B, HJV, ZNF680, ATP6V0A2, DRP2, S100A1, FMO4, SPIRE1, PRKACA, RASGRF1, DLL1, ADAMTS9, SGCD, AXIN2, UQCC6, KLHL28, RGS16, GSTT2, CAPN6, MLXIP, JPH2, ADAM19, MAST2, ENO3, NT5DC3, CYB561A3, RAPSN, CASS4, SULF2, PADI2, RASSF4, MEST, PLCE1, VSTM4, HHAT, ZBTB43, GPC1, SPRY1, SESN1, GMPR, HAAO, C11orf71, LRRC39, TMEM176B, RASSF3, USP18, PMAIP1, CCDC169, ARLN, MYH6, ZNF705G, PRXL2A, FABP3, CYRIB, CSRP3, EEF1A2, PPFIA4, ATP1B4, MYL11, BIN1, NRCAM, PLEKHD1, PRUNE2, KLHL31, EGLN3, BCL2L11, TNFSF4, ALPK3, MIMS2, KMT5C, EGR2, SHISA2, PARD6G, TNNT1, SYNPO2L, ARHGAP28, PDZRN3, KPNA5, SMIM30, LIAS, PLCD4, LRRN1, WFDC1, RHOJ, CAP2, EPHB3, TRIM45, SLC16A10, NCAM1, LRRN2, FUOM, APOD, SBK2, FOLR1, MAP3K7CL, BAIAP2L1, PTPN4, PRICKLE1, SHF, SPRYD4, ELMO1, PIK3R3, TRAF4, ENPP4, ATP1A3, PPM1K, SYNGR2, MYOT, ARMCX3, GPX7, P2RX1, PRKCH, ZNF589, ACVR2A, PRUNE1, MTURN, PDE4DIP, FLRT3, LRRC17, HS6ST2, KLHL15, RNF6, FRZB, TMEM169, C2CD3, TMEM86A, PCBD1, IGSF22, CLSTN2, TNNI2, TNNC1, CYLD, MYL3, USO1, TIMM8B, NEXN, RASL11B, ABLIM1, ATG16L1, SMAD1, IP6K3, CAND2, ERBB3, PHF10, SYNPO2, ACTN2, TARS3, DPYSL5, ZDHHC15, FGF11, AIF1L, NBPF26, CCNG1, AGT, ACACB, TMEM131L, DNMT3A, DKK2, FZD9, MPC1, NBPF14, CYFIP2, PLN, MYH2, CKMT2, ATP6V1G2, UBE2M, RTN2, NT5M, STUM, MICU1, GLRA2, ZNF253, PARP6, TPM2, HRC, COX6A2, FAM171A2, OCIAD1, SCN5A, FBXO30, ACER2, COL14A1, DIO2, KLHDC3, CYB5R1, DESI2, MYOZ2, NDUFA8, MINAR1, IGF1, PM20D2, CSRNP2, HRH1, PAG1, PFKM, MYOG, MIF, HECTD3, TCHH, NEU1, MIB1, CHRNA1, KIAA0319L, GPAT3, RBM24, NCOA1, GUCD1, PGPEP1, GATD3, HDIP1, NKAIN4, TNNC2, DCLK1, IVD, POPDC2, ANKRD46, SESN3, LIPG, MLIP, SORBS1, BLCAP, IFI6, MUSK, GPX3, KLHL40, HSD11B2, MMP15, STAC3, ZNF608, FAM78A, TBX1, C1QTNF3, GGA2, PPM1E, CYP27A1, NHLRC3, HIPK3, EFNA5, LRRC8B, PPP1R3A, CATSPERG, KCNN3, STRIP2, TGFB3, KCNH2, QTMAN, MYRFL, DZIP3, TSPAN14, RRAD, CAV3, SPATS2L, MYOM1, FILIP1, PCDH19, FNBP1L, ZNF280A, ERC2, ARHGEF3, ZC3HAV1L, PPP1R12B, ANO5, RNF217, CELA3A, QPRT, ZNF622, PARM1, CHCHD10, CORO6, FBXO10, BEST3, HSPB3, MORC4, PZP, TRAK2, TRIM55, MYOZ1, HOMER1, STMN2, NAP1L5, NDUFA5, TM7SF2, ANKRD10, RGR, RXRG, CDH17, DNAI3, FAM53B, CYP2J2, ICOSLG, MYMK, AGL, CPEB4, HTATSF1, OBSL1, PTGDS, MAN2A2, SNAP91, AK1, DENND5B, SLC25A4, ITGA6, MAPK15, IL17B, ART1, SBDS, KCNMB4, THPO, PLD3, USP11, GAMT, ISYNA1, SUDS3, FER1L6, MYL6B, STK25, SLC29A1, PEG10, VEGFD, SGSM3, CYTIP, TNFRSF10C, TMEM176A, SLC4A11, TTLL7, AKAP9, SHQ1, ZNF483, DCAF5, SIK1, INPP4B, TEX2, GUCY1A1, EXPH5, CMYA5, AKAP6, TCEAL1, ANK1, NPEPPS, ARRDC4, DENND2B, REEP2, DLG2, MAPRE3, GKAP1, PI4KA, HSPA4L, CIPC, CTSH, CPEB2, UBQLN4, HOMER2, MOSPD1, ANK2, CPE, ARHGAP6, SYTL2, PBX3, GABARAPL2, TRIM36, ATP1A2, MYL1, DAPK1, KREMEN1, CHRNG, STRADB, IVNS1ABP, PHYH, GALNT17, SETD7, UQCRC2, JPH1, A2M, HMGN3, SPX, MOAP1, GUCY1B1, CASP3, DYSF, BICDL1, HMGCS1, OLFML2B, PIPOX, PRKAA2, CCNJ, IL34, TMEM38B, CELA2B, ASAH1, OSBPL6, RC3H2, ST8SIA5, SLC6A17, NDUFAB1, OLA1, ALAD, ZNF708, TRIM63, CFH, ECHS1, SGCA, GXYLT2, PKP4, SMYD1, C12orf42, TFCP2, CAPN3, COL11A1, LGI4, TSPAN3, CDKN1C, DCP2, MYO18B, MSANTD3-TMEFF1, FITM1, PCDHB14, PPM1L, JAM2, RARRES2, RPS6KA5, APOC1, SLF2, FBXL22, FRMPD1, SLC9A2, PGBD5, ADGRA3, FAM174B, SEMA6A, LMOD2, ULK3, CASP7, CYRIA, IGF2R, CITED1, RRAGD, STX16, CACNA1S, JMJD1C, MUSTN1, ASB5, RRM2B, UROS, HCCS, TST, TNNI1, TAS1R1, MRAS, HINT3, NFE2L1, MEF2C, SHISA4, KLF5, TRIM72, MYBPC1, ITGB1BP2, SRPK3, DYRK1A, ST3GAL5, MYO5B, MSI2, VGLL2, ZNF568, SMC6, ATP2A1, RARB, CAVIN4, UCP2, SCUBE2, LAD1, GATM, PRKAG3, TRDN, OGN, MYOD1, TRUB1, EPB41L5, MYBPH, ITGB6, RAB3IP, PHYHD1, RIPOR2, PLAAT3, SPON1, ZNF138, MTERF2, PPARGC1A, HMBOX1, LRP8, AGPAT5, IFFO1, USP2, RYR1, ALDOC, SLC2A4, TNFRSF10A, FGD6, POPDC1, GLRX5, UGT8, SSPN, SUSD4, SERPINI1, LAMA2, RGS2, TXLNB, PRDX6, TDRKH, ZNF106, LMBRD2, LPCAT3, MMP11, CYB5B, KLHL41, COL25A1, PPP2R3B, NDUFA2, RAB6B, FYTTD1, EML6, CLCN5, NCCRP1, GDF15, PACSIN3, ST8SIA2, ACSS2, PLXDC1, TMEM178B, ARHGAP36, GET4, DEXI, KCNB1, TMEM182, STARD10, TRO, PKDCC, BTG2, TERF2IP, SORT1, SRL, ZNF555, ABHD17B, FNDC5
Column: 18_2022_4264_MOESM6_ESM.xlsx-Commonly_Upregulated-Supplemental_Table_S7_related_to_Figure_3A_Expression_values_of_the_commonyl_up-_and_downregulated_target_genes_in_all_three_cell_types; 18_2022_4264_MOESM6_ESM.xlsx-Commonly_Upregulated-Unnamed_4; 18_2022_4264_MOESM6_ESM.xlsx-Commonly_Upregulated-Unnamed_8
Caption: Supplementary file6 (XLSX 247 KB)

Paper: PMC8993739 (part 1 of 3)
